Gene lists read by software from the paper's tables and supplementary files (Rummagene). Names were converted to human gene symbols, whatever the organism studied; row order is not kept.

Genes (9): CREBBP EP300 KAT2A KAT2B KAT5 KAT6A KAT6B KAT7 KAT8
Column: 13148_2016_Article_169.nxml--Unnamed_0
Caption: role in the development of AAA [17]. A significant positive correlation was found for KAT**2**  Correlation between KAT expression and expression of markers of cells in AAAKAT2AKAT2BKAT3AKAT3BKAT5KAT6AKAT6BKAT7KAT8KAT4

Paper: PMC4711037
